Gene lists read by software from the paper's tables and supplementary files (Rummagene). Names were converted to human gene symbols, whatever the organism studied; row order is not kept.

Genes (17): BSG, GP1BA, CD36, ITGA2, CCR7, CD44, CD47, CD177, CD9, FUT4, B3GAT1, EPCAM, TFRC, F3, CD63, PDGFRB, CD81
Column: pone.0115100.s001.docx-1-Markers_detected_in_3_donors
Caption: green PCR master mix (Applied Biosystems). Primer sequences are detailed in Table S1 in **S1 File**  Supporting tables and figures. Table A. Sequences of primers used in this study. Table B. Summary of results from 3 independent antibody array analyses of human islets of Langerhans, listing cell-surface markers detected in three donors. Figure A. Flow cytometry analysis of marker distribution in samples of human islets of Langerhans. Shown are distributions of markers that were detected by the antibody array in three different donors. Different markers display different expression patterns as determined by APC staining (blue) indicating that these markers can label several sub-populations of cells and may help resolve the heterogeneity of the sample. Cells that do not express the indicated marker are labeled red. Shown are live cells as determined by PI staining. Figure B. Expression patterns of marker combinations that enrich for insulin+ cells. Flow cytometry analysis of co-labeling of CD9 with CD56 or CD73. Color coding: red—low or no expression, purple—CD56 or CD73 positive cells, green and blue—cells with intermediate and high expression of CD9, respectively. Shown are live cells, determined by PI staining. Figure C. Enrichment of insulin+ and somatostatin+ cells in the CD9+/CD56+ compartment. Immunostaining for insulin (red) and somatostatin (green) in islet cells isolated based on different combinations of CD9 and CD56 expression (10x magnification). CD9+ refers to top 10% expressing cells (CD9high). Figure D. Determination of insulin+ cells. (a) Flow cytometry plot of islet cells stained for insulin. Insulin+ cells (blue) were determined based on IgG control. We defined a negative control gate containing over 99% of cells stained with IgG control and set a threshold for insulin+ cells at 1 log10 above the negative gate. The insulin axis is plotted against a non-specific fluorescence label (y-axis). (b) Distribution of the insulin+ cells (blue) with respect to the distribution of staining with CD9 and CD56. The same strategy of gating was used for the glucagon and somatostatin analysis of Fig. 4b. Additional information is provided in supporting experimental procedures within S2 File.(DOCX)  Click here for additional data file

Genes (10): THY1, CXCR4, MCAM, ITGB3, CD59, CD99, ITGB1, CD53, ICAM1, CD55
Column: pone.0115100.s001.docx-1-Markers_detected_in_2_donors

Paper: PMC4338300
